Source: Rummagene, which extracts columns of genes from supplementary tables. Genes are given as human symbols even where the study used another organism, and not in the table's order.

Genes (11): AXL C8A CLDN3 FAM20B GJC1 IFNGR1 ITGA7 MEGF10 PROM2 SHISA2 ST14
Column: cancers-16-00520.nxml-Table_1-Gene_Name

Genes (10): ACO2 ADAM10 DDX10 EEF2 GSTP1 N4BP2 PDCD6 PGR RAC2 UTP20
Column: cancers-16-00520.nxml-Table_2-Gene_Name

Paper: PMC10854524
